Paper: PMC6967266
Source: Rummagene, which extracts columns of genes from supplementary tables. Genes are given as human symbols even where the study used another organism, and not in the table's order.

Column: DataSheet_1.xlsx-TableS3-Unnamed_1
Caption: Each retrieved raw dataset ( **Supplementary Data**)  Click here for additional data file
Genes (26): CFP CLEC1B CLEC4M COL15A1 CRHBP CXCL12 DTL FCN2 FCN3 GPSM2 HGFAC IGSF3 ITGA6 MARCO MCM3 MCM7 MT1E NSUN5 PBK POLD1 PRC1 SPATS2 SSR2 STEAP3 STMN1 ZWINT

Column: DataSheet_1.xlsx-TableS4-Unnamed_1
Caption: Each retrieved raw dataset ( **Supplementary Data**)  Click here for additional data file
Genes (10): CD101 CFP CLEC1B CLEC4M CRHBP DTL FCN2 FCN3 PBK PRC1

Column: DataSheet_1.xlsx-TableS5-Unnamed_1
Caption: Each retrieved raw dataset ( **Supplementary Data**)  Click here for additional data file
Genes (5): CLEC1B CLEC4M FCN3 PBK PRC1
